Paper: PMC12245508
Source: Rummagene, which extracts columns of genes from supplementary tables. Genes are given as human symbols even where the study used another organism, and not in the table's order.

Column: JTERM2025-7287217.nxml-Table_1-Gene
Genes (6): BGLAP, COL1A1, IBSP, RUNX2, SOX9, SPP1
